Paper: PMC12764833
Gene lists read by software from the paper's tables and supplementary files (Rummagene). Names were converted to human gene symbols, whatever the organism studied; row order is not kept.

Column: 41467_2025_65774_MOESM3_ESM.xlsx-SData9-Supplementary_Data_Summary_results_of_enrichment_analysis_of_ethnically_diverse_CpGs_at_Transcription_Factor_Binding_Sites
Genes (1163): SMARCC1, SUPT5H, HMGB2, INSM2, ZNF222, SRSF1, ZFP36, TCF4, GATAD2B, BHLHE22, ZSCAN5C, CREB1, TRIM28, FOXP1, TP73, GTF3A, E2F8, ZNF766, SOX9, ZNF18, ZNF133, GATAD2A, ZNF624, CUX1, KLF6, SALL2, RBM34, NCOA1, ZNF736, FOS, HOXB13, BRD1, ZNF462, NR2C1, ZNF493, TAF2, TRIP13, MECP2, NFKB2, CBX1, ATM, ZNF366, E2F4, MITF, ZNF19, MECOM, BCL6B, CRY1, ETV4, ZNF512B, BACC1, TBL1XR1, PARP1, REL, ZNF644, ZNF700, AGO1, ZNF76, ZNF12, ZNF860, TERF1, ZNF90, BRF2, TAL1, ZNF3, PRDM6, GTF2A2, SMAD4, PAX8, EBF3, GLI2, ZNF180, ZNF148, ZFP3, DMAP1, NFE2L2, PRDM1, KAT7, FOXO3, CHD8, ZNF300, HMGXB4, HINFP, ZNF776, KMT2B, POU2F2, BMI1, ZNF433, MAFK, MYF5, ESR1, CDK2, HNRNPLL, MBD4, HNRNPL, ZNF101, MNX1, ZFP14, HOXA3, HDAC2, ZNF846, ZNF641, GFI1, SCRT1, ZNF311, SVIL, PTTG1, PAXIP1, L3MBTL2, MAX, KDM5B, ELF2, CBX3, RUNX2, PRDM15, ZNF138, NR5A1, ZC3H8, ZNF263, MRTFA, KAT2A, ZNF316, ZNF281, ZNF33A, ZBTB48, ZNF680, ZNF331, ZNF142, GMEB1, ZNF577, ZNF398, PAX5, SRSF3, ILK, MLLT1, ELL, ZNF485, BRD9, ZNF135, ZNF530, ZNF695, ZNF701, ZNF507, ZNF610, ZNF768, HOXA7, RBM22, ZBTB16, SOX13, SMC1A, ZNF317, ZBTB20, FANCL, ZNF418, TOP2A, NFE2, NFRKB, PHF8, PDX1, KDM4A, SNAPC1, ZNF792, ZNF417, CAVIN1, NFYA, CBX5, JMJD1C, RUNX1, FOXS1, ELK4, SMARCA5, ZNF283, IRF2, RBPJ, ZNF8, POU2AF1, PCBP2, GATAD1, FOXA2, TFCP2, ZNF586, ZNF598, YBX3, WDR5, DLX4, ZNF140, NR3C1, ZC3H11A, TFEB, SRF, ZNF547, MCM2, JDP2, ZNF287, ZNF449, MCM3, POU2F3, ASH2L, SOX2, CBX4, LEF1, PML, ZBTB14, RFXAP, ZNF28, ZNF777, GTF3C2, CHD1, KMT2A, NCAPH2, SNAPC4, ATF4, ZNF207, ZFP82, DNMT1, ZNF880, ZNF737, RELA, NELFA, FOXP4, ZNF891, OGT, SALL1, HEY1, SKI, ZFX, ZNF253, XRCC5, NKX3-1, SUPT6H, SMARCE1, NFIA, ZNF175, PROX1, DDX21, NFYC, RUVBL2, LIN9, ZNF561, ZNF534, ZNF256, WRNIP1, MAML1, ZNF597, ZNF408, PCGF1, EOMES, TBP, ELF1, EHMT2, FOXK1, GLIS3, RUVBL1, RBM39, ELL2, ZNF83, CLOCK, ZNF284, ZHX1, ERF, FOXF1, MRTFB, GRHL1, MTF2, KLF14, COBLL1, ZNF639, RELB, ZNF574, RB1, ILF3, ZNF202, SRSF4, TBXT, DRAP1, TCF25, PBX1, MYOD1, TBX18, KLF12, NFE2L1, XRCC3, ONECUT2, ZFP69B, ZNF614, ZNF33B, ZNF674, CSNK2A1, ZSCAN21, TRIM25, USF2, NCOR1, ZNF440, SIN3A, SP1, ZNF16, ELK1, HNF4A, ZNF540, ZNF571, STAT5B, LYL1, ZNF329, ZNF292, ZNF664, ZNF662, HMBOX1, MEIS1, FOXF2, FOSB, CEBPZ, SPDEF, NFKB1, ARID2, RBM25, ELF3, GFI1B, NFIC, NFATC3, ZNF583, BATF, EED, ZFP28, ZBTB2, ONECUT1, ZMYND8, BRD7, ZBTB42, HCFC1R1, MAML3, CIITA, SMC3, NFYB, ASXL3, NELFCD, NCOR2, HEY2, MAFG, GRHL2, ZFP57, GSPT2, ZNF441, USF1, SMARCD3, SP140L, PAF1, HNRNPC, SNIP1, WT1, NSD2, CERS6, TFAP2C, ZNF823, TCF12, MORC2, HSF2, U2AF2, ELF5, ZNF669, ZNF280C, MIER1, DPF2, ERG, RFX2, MED26, NAB2, ZNF514, CREBBP, ZNF189, PLAG1, ZNF431, CBFA2T3, ZNF711, KDM4B, ARHGAP35, ZEB1, TSHZ2, DEAF1, PGR, ISL2, DR1, CARM1, ZNF783, CCNT2, TBX3, ZMYM3, LHX2, HNF4G, ZNF587, NCOA3, ASXL1, ZNF383, MYOG, HAND2, ZNF214, MBD2, PALB2, JUNB, TCF7L2, BMPR1A, HMGA1, SP5, ZNF654, HIF3A, VEZF1, ZNF85, ZNF554, FOXP2, TBL1X, ZNF41, RYBP, ZNF146, ZNF558, CD74, GTF3C1, ARID1A, RUNX1T1, EZH1, ZNF595, ZNF585B, BRF1, FANCD2, ZNF490, ZNF750, ZNF579, ZNF224, AHRR, KLF3, KDM3A, TOX2, ZNF213, RFX5, MLXIP, ZNF565, OVOL3, SAFB, CDC5L, ZNF26, NFATC2, ZNF81, GABPB1, KDM5A, TASOR, TCOF1, CDK8, ZNF197, ZNF114, ZNF778, ZNF550, MNT, SAP30, KLF7, CHD7, ATOH8, ZBTB33, IRF9, NR4A1, ZNF426, SREBF1, SUZ12, NEUROG2, ZNF652, ELF4, E2F1, PHB2, ZNF622, TEAD4, ZNF677, TAF3, CTCFL, GTF2B, ZSCAN26, NR2F1, FOXJ3, TFE3, ICE2, KAT2B, HDAC6, HOXB5, HNRNPK, ZFP91, CBX8, EZH2, SKIL, HEXIM1, IRF1, NIPBL, ZBTB40, ZNF496, ZNF391, ZFP41, ZNF513, SMAD3, PHF21A, ZNF134, ZNF707, ATF7, MLLT3, SMARCA4, SMARCB1, ARNT, CRY2, XRN2, RREB1, PSIP1, CBFB, KDM6B, NR2C2, ICE1, ZKSCAN5, ZNF883, ASCL1, TEAD1, ZNF519, ZNF257, SOX11, ZNF560, EP400, ZSCAN2, ZNF273, ZSCAN18, KLF15, DDX20, STAG1, NCBP1, MZF1, ZNF479, ETS2, ARID4B, ZNF740, RORC, SPI1, ESRRB, ZXDB, SP3, ZNF480, TFDP2, TSC22D4, MSX2, ZNF468, CHD2, ESRRA, ZSCAN22, MED25, ZNF684, ZNF260, ZNF2, MAZ, RAD21, ZNF572, RORB, HMGB1, BCL11A, ZNF544, ZNF324, ZNF17, XBP1, MTA2, LCORL, ZNF248, ZNF613, ZNF573, PHOX2B, CTBP1, ZFP64, IRF3, ZNF79, ARID1B, STAT3, ZBTB5, ZBTB44, ZNF136, TFDP1, ZNF416, NME2, HLF, ZNF512, ZNF549, ZNF816, FOXJ2, HOXC6, SOX4, FEZF1, ZNF543, THAP1, ZNF276, DAXX, NCOA2, LIN54, PATZ1, MGA, ZNF670, TOP1, DDX5, ZNF596, ZNF785, ZNF169, ZNF557, ZIM3, ZNF280D, MLX, ZFY, GATA1, IRF8, IKZF3, ZSCAN30, HNRNPUL1, ZNF322, TP63, ZNF789, SRSF9, KAT8, OLIG2, RBBP5, KMT2C, ZNF285, HDAC1, NONO, ZHX2, GLI1, INO80, ZNF280A, TWIST1, DLX6, DEK, RAD51, PHF20, TBX21, ZEB2, PHC1, ZNF354C, AATF, CHAF1B, ZNF747, SOX10, ZNF491, ZGPAT, GATA3, PRMT5, OGG1, ZNF708, ZNF518A, ZNF837, CREB3L1, NFIX, ESRRG, ZNF629, ZKSCAN1, SMAD2, ZNF25, SP4, ZBTB11, ZNF267, ATF3, ZFP42, HDAC3, ZNF343, SOX8, THRB, ZNF784, ZNF484, ZBED4, CCAR2, ARID4A, CEBPG, CXXC4, ZNF211, ZNF528, TFAP4, NKX2-1, ZBTB21, PITX3, ZNF157, NRF1, NOTCH1, SP7, NR1H3, TAF9B, ZNF354B, ZNF264, ZNF75A, ZNF165, ZBTB8A, AFF4, PPARGC1A, PRPF4, ZNF503, ARID3A, E4F1, SALL4, ARRB1, ID3, ZBTB26, ZBTB6, ZIC5, CSDC2, MPHOSPH8, ZNF483, ISL1, APC, ZSCAN4, ZNF667, ZFP37, GATA2, AR, USP7, BNC2, ZBTB24, ZNF879, SETDB1, ZNF501, SAFB2, ZNF567, NFIB, FOXO1, ZNF155, GTF2F1, HIVEP1, TBX2, ZNF687, ZNF521, ETV2, BRD4, ZNF770, BMAL1, SHOX2, ZNF217, ZNF510, STAT2, HOXB8, IRF2BP2, ZBTB7A, NRL, L3MBTL4, ZNF24, ZNF529, SNRNP70, ETV1, RCOR1, SMAD5, PCGF2, SIN3B, BICRA, ZNF506, SRSF7, GMEB2, ZSCAN5A, PPARG, ZNF423, ASH1L, NEUROD1, HIC1, DUX4, ZNF791, CASZ1, KLF1, ZBED2, MEF2D, FOXL2, MEF2B, ZNF582, BCLAF1, SND1, WDHD1, PAX6, TCF3, ZNF335, CREM, TARDBP, ZNF84, BACH2, ZNF800, HNF1A, RBM14, POU2F1, YY1AP1, SUPT16H, HES1, CDK6, SSRP1, TEAD2, FLI1, MAF1, MCRS1, KLF8, CTBP2, BAP1, MCM7, NKX2-5, ZNF215, ZNF580, ZBTB10, SREBF2, ZNF362, GLIS2, ZIK1, STAG2, ATXN7L3, NFKBIA, DIDO1, ZNF730, ZNF174, SOX6, SALL3, NCOA6, RBP2, ZNF121, ZNF337, MEN1, ZNF223, YY2, PRKDC, MYBL2, NRIP1, ZKSCAN8, KLF5, ZNF460, SIRT6, ZKSCAN2, PKNOX1, THRAP3, ZNF407, TET2, GTF3C5, MAFF, NBN, PAX7, SIX4, TAF7, ZNF282, NELFE, ZNF589, MYB, ZNF132, TP53, CXXC5, ZNF714, ZNF141, BCL11B, NOTCH3, IKZF2, RPA2, SOX21, TAF15, ZNF566, ZNF143, NFAT5, ZNF649, ZMYND11, ZNF182, JUND, ETV6, PBX2, ESR2, ZNF404, ZNF395, TRPS1, FOXA1, HDGF, CDKN1B, ATF2, HMGN3, RBFOX2, ZNF34, AFF1, ZNF44, CTCF, ZNF92, CBLL2, NR0B1, TRIM22, MEIS2, ZNF502, PHIP, E2F7, YBX1, CBX2, SNAI1, ZNF660, KLF17, ETS1, NR1H2, ZNF765, ZNF716, ZNF333, PHF5A, EGR1, BRD2, PREB, MYCN, ZNF93, MBD1, GATA6, KLF16, CHAMP1, NUTM1, PTBP1, ZNF221, ZBTB49, ZNF250, ZNF843, ZNF830, DNMT3B, ZBTB18, ZNF445, ZNF524, ZNF205, ZNF623, GLIS1, FIP1L1, RARA, GPS2, ARID3B, SRC, IFNA1, ZNF319, ZNF318, CDK7, PLRG1, ZSCAN29, HNRNPH1, CDX2, ZNF555, ZNF473, MXD4, ZBTB12, ZNF37A, MCM5, HIF1A, ZBED1, PRDM2, FUS, ZNF786, EPAS1, CDK9, ATRX, E2F5, TBX5, ZNF7, ZNF605, BPTF, MYNN, TCF21, ZNF492, ZNF184, ZNF584, TSHZ1, PPARA, RFX1, TGIF2, PRDM10, EWSR1, ZNF394, LDB1, ZNF658, IRF5, ZSCAN31, JUN, ZNF23, RNF2, POU3F1, E2F3, FOXM1, JMJD6, TCFL5, ZNF585A, YAP1, CREB5, ZNF704, ZNF302, CEBPB, SMARCC2, PBX3, MAFB, E2F6, ZNF616, U2AF1, ZNF609, CC2D1A, TAF1, BHLHE40, SIX1, BCL3, GATA4, SP2, ZSCAN23, ZNF780A, ATF1, MEF2C, OVOL1, INTS13, ZSCAN16, ZNF488, KLF9, GABPA, ZNF626, HBP1, RLF, ZNF354A, FOSL2, NR5A2, YY1, HOXC5, MAF, ARID5B, ZBTB7B, IRF4, REPIN1, UBTF, SFMBT1, RBBP4, PRDM4, MYOCD, CREB3, ZNF232, ZMYM2, TRIM24, ZNF274, BCOR, POU4F2, ZNF681, DACH1, ZNF467, PYGO2, SMAD1, ZNF239, PHF19, HDAC8, CRX, ZNF10, ZNF432, ZZZ3, SFPQ, NFXL1, NFKBIZ, SPIB, THAP11, ZIC2, ZNF532, NUFIP1, ZNF697, ZNF195, SPIN1, IKZF1, ZNF35, ZNF430, CEBPA, FOSL1, ADNP, ZFP90, ZNF436, MED1, JARID2, MTA3, ZFP69, HOXA9, MBD3, MYC, CBFA2T2, RBAK, KLF4, TERF2, PRDM14, HOMEZ, ZNF410, BRD3, PRDM12, GLYR1, THRA, KLF13, POU3F2, ZNF527, ZNF429, NFATC1, OTX2, INTS11, ZNF22, BRCA1, ZNF675, SMARCA2, CTNNB1, MTA1, NR2F2, TERT, RING1, BATF3, SETX, ZNF30, ZNF808, KMT2D, ZNF425, CHD4, DPF1, ZNF57, CBX7, GLI4, KDM1A, ZXDC, ZNF764, HSF1, MXI1, NFIL3, AHR, SATB1, ZNF304, ZNF341, STAT1, ZNF611, ZNF799, ZNF692, ZNF320, EBF1, BCL6, PCBP1, ZKSCAN3, TLE3, SIX2, SOX3, ZNF444, ZNF621, NANOG, ZNF112, ZNF77, MEF2A, ZNF592, FOXK2, SIX5, VDR, ZNF266, ZNF350, KDM4C, OSR2, ZNF563, UBN1, HNF1B, STAT5A, ZNF397, NR2F6, KLF10, NCOA4, TCF7, EP300, ZNF548, REST, RXRA, ZNF384, LMO2, EHF, SS18, MED12, ZMIZ1, BACH1, RFX3, HHEX, HCFC1, CEBPD, ZNF696, POU5F1, SNAI2, ZNF671, TFAP2A, BAHD1, ZBTB1

Column: 41467_2025_65774_MOESM3_ESM.xlsx-SData16-Unnamed_3
Genes (485): THEM4, ZNF655, RPS6KB2, FKBP9, LIPC, H4C8, HSPBP1, CNGA1, COQ5, TMEM258, TDRKH, SPPL3, PDZK1IP1, ZSCAN25, ACSF3, S100A10, TIGD5, CPSF4, CERK, PSENEN, TTC9C, SAXO4, FADS1, MEI1, PCYT1A, BEST1, KCNAB2, ARPC1A, TRIM65, LPAR2, CYP4F3, SLC22A4, GNAT2, GPN3, ANKRD11, IFIT5, CAPN2, SPATA2L, ACER3, AOC1, NAA25, DEF8, CNIH4, RUSC2, THEM5, TXK, CETP, EVPL, TPM2, GSTM5, TMEM225B, MINDY2, SGF29, MRPL18, NDUFA3, STAG3, GSTM1, PRPF31, GSDMD, AKAP13, ASRGL1, PPP1R1B, SNX27, IREB2, CDK12, ERI2, IGFLR1, TXNL4B, MRPL33, PLPPR2, AKR1C3, AHNAK, TRIM47, RNF182, PGAP3, KCNH2, LIPA, TMEM134, H2BC4, SIDT2, FBXO41, CDC42SE2, H1-2, ADAM10, GSTM2, TMEM8B, CCR1, NXF1, CCR3, CYP2D6, GMIP, UGT2B17, ETFA, GSTM4, TCF25, CCS, ATG14, NOC3L, CARNS1, TFRC, ITGB5, GNB1L, NAPRT, FAAP24, TMEM266, PREB, DAGLA, PROSER3, MT2A, TCIRG1, KRTCAP3, EEF1D, ACSL6, CNOT3, MED1, MCM9, CERS4, CABP1, GAL3ST4, HNF1A, MYH11, RAPGEF2, TMEM216, LIN37, STAMBP, TSEN34, TCTN1, CA2, CDK2AP2, BMF, IKZF3, NLRP2, ATP13A1, MUC4, HFE, ZKSCAN5, IGF2, CORO1B, SLC4A1AP, CHMP1A, ABCC3, ACOT2, C11orf21, GPATCH1, FNIP2, COX6B1, EML3, DBNDD1, BTN3A2, GNPTAB, TMEM176A, ZNF23, RNF166, MFSD8, NT5C3A, ASF1A, CREB3, AIP, ADSL, APRT, CD36, PVRIG, CNPY4, TMEM176B, PANK1, BUD31, PYCR3, RORC, SEC61A2, PSMD3, ATP5MF, SLC35F6, OSCAR, PIEZO1, AP4E1, EIF3CL, RFXANK, SKIC8, CWF19L1, SLC22A1, DUSP11, CBY1, USP1, KBTBD2, TANGO2, SHROOM1, SYCP3, CLIP3, GSDMA, TMEM229B, DESI1, RDH13, ABCC1, KTN1, SEC31B, MAU2, P2RX4, RMDN1, ADA, ATP10D, SLC5A6, CAD, C12orf43, FANCA, NFXL1, LYRM1, PRADC1, SLC51A, NPHP4, GLYATL2, SUN2, EIF2AK4, FAM216A, ACSM3, SPNS1, AMFR, S100A11, SLC27A2, TMA7B, CYP2S1, VSTM1, FEM1C, ARVCF, CCDC134, WWP1, ORMDL3, AP4M1, PSTPIP1, HERPUD1, DRC4, HMGN4, NDUFS8, FKRP, YJEFN3, DCUN1D3, EPOR, TMEM205, OASL, DGAT2, DDX17, FBXL20, ZNF513, BTN3A1, GALK2, ACOX1, TMEM86B, ABHD18, FTH1, ARSA, NIPAL1, SNX17, UVRAG, ZNF707, TRIM4, ZNF276, SLC7A11, STARD3, MRPL21, GRAMD4, GATAD2A, RTL10, TMEM223, ACSM1, ZPR1, ATRAID, TMEM116, TEF, SLC12A7, FBXO28, SLC44A5, PPID, CSNK1E, CPNE3, GANAB, VPS9D1, RABGGTB, DYNLT2B, CYP4B1, TRIM38, INTS5, TMC4, LPAR1, H2BC5, NUDT8, SRP14, GCH1, TESMIN, TDRD12, RAB3IL1, ALMS1, CAMKK2, NDUFA6, ARPC3, NMB, PPM1G, LRP3, GSTP1, MAPRE3, ZDHHC19, BTN2A1, KHK, SERPINH1, P4HA2, HECTD4, WBP2NL, SPAG8, GFUS, DGCR8, FAM111B, IRF1, TFPT, GSDMB, COMT, DEGS1, PPP6R1, TAGLN, CCR9, TOMM22, NSUN4, CTSH, PILRB, DRAM1, SLC1A5, AGAP6, BBS9, P2RX7, CHPT1, APOBR, JOSD1, ZC3H3, CPT2, H2AC6, CCR5, GPX7, NECTIN2, RHPN2, ANKRD13D, ACTMAP, CYP4F12, ACY3, GSTM3, NDUFA7, LIMD1, ABCG2, TMEM144, FBXO34, UBE2Q2, H2BC12, ETFDH, IL27, LRFN4, GNAI3, HELLS, TUFM, BORCS8, CDK10, ELAPOR1, SACM1L, PHETA2, WASHC2A, C2CD4D, TSPAN3, GBA2, CLN3, CYP4F22, DHTKD1, KALRN, TSPAN32, MAPKAPK5, MCHR1, U2AF1L4, MC1R, THUMPD1, PDAP1, SULT1A2, CRYZ, ATP8B4, PIGH, TM4SF19, TBC1D12, CAMK1D, GDPD5, DHX38, SPP1, KIF20B, GOLT1B, CZIB, AKR1C2, ARPC1B, PTCD1, SLC17A3, PAFAH1B2, PSRC1, TMPRSS11E, ST6GALNAC3, CPNE7, CORIN, TPRKB, TECPR1, SPTLC3, ZNF623, DOCK7, PTPRCAP, SPG7, USP8, REXO5, CARMIL1, L3MBTL2, ACOT4, PCSK7, ASNS, ISL2, SLC7A9, PSMA4, CBX6, ETV2, SCARB1, ATG4C, MYRF, SMDT1, TXNRD2, AMIGO1, PLEKHH1, SBK1, ACADM, HAUS5, DNAJA4, GPN1, FAM111A, NUDT19, SPIRE2, EIF2B4, MLEC, RAPGEF6, ZBTB32, RPL13, RNF10, SLC47A1, RGP1, BUD13, RAD50, CEP85L, AKAP10, SULT1A1, SPATA33, IGHMBP2, SSH3, MSH4, PPP6R3, CELSR2, CENPM, SMAD5, FBF1, UMPS, FADS2, MRPL38, CBFA2T3, PHLPP2, ARHGAP33, LINGO4, USP40, TRAPPC2L, BTN2A2, EIF3C, SPX, CCDC188, HIF1AN, SLC22A5, RNF112, POP5, UNC119B, AVL9, FAM221B, SEMA3C, HP, CD320, SCAPER, MT1F, MROH6, SNU13, FMO4, PDCD5, MBOAT7, CLCF1, NRBP1

Column: 41467_2025_65774_MOESM3_ESM.xlsx-SData16-Unnamed_4
Genes (487): SCAPER, KALRN, GOLT1B, SHROOM1, TFPT, TAGLN, DESI1, CNIH4, NFXL1, FBXO34, CLN3, GPX7, ARPC1A, TESMIN, PVRIG, SNX17, GPN3, RABGGTB, TCF25, GNB1L, BORCS8-MEF2B, TRIM65, CERK, GDPD5, TXNRD2, MED1, IKZF3, RUSC2, TMEM86B, CBFA2T3, RDH13, TSPAN3, SPTLC3, CWF19L1, SLC22A5, MROH6, BTN2A1, CCR3, RTL10, P4HA2, SERPINH1, CNPY4, PSRC1, APOBR, ANKRD13D, COX6B1, PCSK7, IREB2, SAXO4, GSTM4, CREB3, EIF2AK4, H2BC12, KCNH2, PANK1, SEMA3C, ARVCF, FKBP9, ARHGAP33, NT5C3A, CYP4F3, RNF182, PGAP3, ATP8B4, CCR5, TECPR1, SULT1A2, FBXO28, GBA2, GSDMB, ETV2, RNF112, OASL, PPP1R1B, GSTM1, CZIB, CCDC134, SMDT1, SLC44A5, CELSR2, L3MBTL2, SLC47A1, SRP14, PCYT1A, TRIM4, ACTMAP, SACM1L, UMPS, CPNE7, SPPL3, NAA25, TMEM216, BTN2A2, BUD13, FAM221B, CCDC188, ABCG2, PTCD1, IRF1, CYP4F22, TCIRG1, CORIN, DDX17, MAPRE3, BEST1, NAPRT, TMEM144, TFRC, ZNF276, GPATCH1, SCARB1, DEF8, LRFN4, TCTN1, TMEM258, CORO1B, AGAP6, DOCK7, POP5, ANKRD11, SPIRE2, CEP85L, CHMP1A, NPHP4, CNGA1, CPSF4, TANGO2, TMEM205, TRIM47, RORC, MINDY2, MFSD8, PPM1G, JOSD1, FANCA, TXNL4B, MT1F, GNAI3, VPS9D1, CYP4B1, FTH1, IGFLR1, BTN3A2, SLC5A6, STAG3, ITGB5, HFE, COMT, CHPT1, PDCD5, LIN37, FAM111A, ABHD18, CAD, AVL9, SPX, TMEM266, PILRB, EML3, ZKSCAN5, ST6GALNAC3, CYP4F12, HECTD4, FMO4, ATG14, SLC22A4, RMDN1, KRTCAP3, ZBTB32, ARPC1B, EIF3C, BORCS8, ZSCAN25, NECTIN2, AKR1C3, DRC4, TOMM22, APRT, UNC119B, GCH1, FKRP, H2AC6, HNF1A, RAD50, TRIM38, SPATA2L, GATAD2A, MBOAT7, PLEKHH1, FBF1, MT2A, DGAT2, ASF1A, FAM216A, SGF29, AMIGO1, ISL2, AP4E1, EIF2B4, TDRKH, LIMD1, THEM5, DGCR8, AKAP10, GSTP1, YJEFN3, ARPC3, EIF3CL, NUDT8, UGT2B17, AHNAK, C2CD4D, MLEC, GAL3ST4, ACOX1, NLRP2, ACSL6, ZNF513, HSPBP1, SSH3, WASHC2A, GSDMA, RPS6KB2, SKIC8, CBY1, ADA, ACSM3, NIPAL1, FAAP24, ZC3H3, TMEM8B, SYCP3, LRP3, CABP1, RPL13, LPAR1, TDRD12, SPNS1, STARD3, U2AF1L4, ABCC1, C11orf21, CBX6, NSUN4, ZNF707, H2BC4, ATP10D, CPNE3, ETFA, TMEM134, CERS4, DHX38, TMEM176B, PPP6R1, SLC22A1, GRAMD4, IGF2, ACOT4, RNF10, SPP1, ERI2, LIPA, ABCC3, CETP, MAU2, DRAM1, PLPPR2, LIPC, KHK, NDUFA6, IGHMBP2, SPAG8, ARSA, CDK10, CYP2S1, GSTM2, CRYZ, CAPN2, CPT2, PROSER3, CD36, ETFDH, RAB3IL1, SPATA33, ATP5MF, PDAP1, CLCF1, PRPF31, GSTM5, GALK2, AMFR, ATRAID, OSCAR, NDUFA3, ZNF23, TBC1D12, PDZK1IP1, MYRF, ATG4C, H2BC5, ACY3, PTPRCAP, PIEZO1, LPAR2, ELAPOR1, P2RX4, DEGS1, CNOT3, ACADM, S100A11, THUMPD1, KCNAB2, PYCR3, CDC42SE2, SIDT2, SPG7, CAMKK2, ACSF3, EVPL, HERPUD1, STAMBP, SNU13, TMEM229B, WBP2NL, P2RX7, BMF, NDUFA7, NUDT19, RGP1, KTN1, MCM9, AKR1C2, CCR9, NDUFS8, TSEN34, TPRKB, MUC4, GPN1, AKAP13, PSMA4, TMPRSS11E, FBXL20, TMEM223, TXK, PAFAH1B2, HIF1AN, ORMDL3, SNX27, RAPGEF2, MC1R, GFUS, EEF1D, AOC1, SMAD5, FADS1, USP8, TMC4, HP, CYP2D7, CYP2D6, PIGH, THEM4, CTSH, PHLPP2, GLYATL2, TUFM, BUD31, ZDHHC19, TMEM176A, FADS2, WWP1, CSNK1E, CAMK1D, CARMIL1, MCHR1, IFIT5, ACSM1, MRPL18, TM4SF19, RNF166, MRPL33, KIF20B, UBE2Q2, S100A10, NXF1, PPID, PHETA2, DHTKD1, FAM111B, SEC61A2, DBNDD1, AIP, GMIP, PSMD3, SLC1A5, LYRM1, SLC35F6, BTN3A1, CDK2AP2, SLC12A7, FBXO41, TMEM225B, ZNF623, ZNF655, PRADC1, SLC7A9, RHPN2, USP1, DCUN1D3, SUN2, MEI1, GSDMD, ATP13A1, SLC27A2, ZPR1, TSPAN32, UVRAG, DNAJA4, ASRGL1, KBTBD2, PPP6R3, SULT1A1, FEM1C, ALMS1, RAPGEF6, HELLS, GANAB, SBK1, TMA7B, DUSP11, COQ5, SEC31B, EPOR, SLC7A11, MAPKAPK5, H1-2, CA2, FNIP2, ACOT2, HAUS5, GNAT2, PSTPIP1, ADAM10, CARNS1, GNPTAB, SLC4A1AP, REXO5, TEF, AP4M1, TRAPPC2L, ASNS, IL27, MSH4, SLC17A3, PREB, DAGLA, TPM2, NRBP1, H4C8, CDK12, BBS9, INTS5, CLIP3, CENPM, MRPL21, RFXANK, LINGO4, ADSL, TTC9C, NOC3L, DYNLT2B, HMGN4, MRPL38, MYH11, CCS, C12orf43, GSTM3, VSTM1, CCR1, USP40, ACER3, TIGD5, SLC51A, CD320, TMEM116, PSENEN, NMB

Column: 41467_2025_65774_MOESM3_ESM.xlsx-SData17-Unnamed_3; 41467_2025_65774_MOESM3_ESM.xlsx-SData17-Unnamed_4
Genes (93): CD36, SLC5A6, MAPKAPK5, SIDT2, ADA, CHPT1, DEGS1, LIN37, WIZ, EIF3C, CREB3, HECTD4, SLC22A4, TOMM40, ZSCAN25, SULT1A1, ZC3H3, ATP8B4, RPL13, ARHGAP33, DBNDD1, STAMBP, H2BC5, ARVCF, TPM2, SLC39A9, PREB, FADS1, THEM4, RMDN1, NFXL1, ETFA, ARPC1B, NUDT19, ASF1A, CHMP1A, RPH3A, CYP4F12, GATAD2A, FADS2, SLC51A, ABCC3, GBA2, BEST1, KHK, SLC22A5, PPP6R3, RNF168, RGP1, GCH1, IREB2, TAGLN, ATG14, SCAPER, CPSF4, SLC22A1, ACOX1, CERK, GSTM4, TUFM, TMEM229B, JOSD1, HSPBP1, ARSA, SCARB1, ALMS1, FANCA, SPATA2L, NECTIN2, CZIB, CEP85L, TKFC, ACADM, MROH6, TMC4, COMT, ZDHHC19, U2AF1L4, SMAD5, ETFDH, CDK10, TPRKB, NRBP1, GSTM2, IGFLR1, NAPRT, PYCR3, BTN3A3, CD83, MRPL38, MC1R, SGF29, HMGN4
